Paper: PMC3830662
Gene lists read by software from the paper's tables and supplementary files (Rummagene). Names were converted to human gene symbols, whatever the organism studied; row order is not kept.

Column: v1.xml-Table_4-Gene_Symbol
Genes (18): ADAM23, BOP1, CTTN, EEF1D, EXOSC4, FGF3, FGF4, HNRNPA2B1, HOXA13, HOXA7, HOXA9, IDH1, KLF7, NDUFS1, PARD3B, SCRIB, SHANK2, SHARPIN
